Paper: PMC11420959
Source: Rummagene, which extracts columns of genes from supplementary tables. Genes are given as human symbols even where the study used another organism, and not in the table's order.

Column: ZhongNanDaXueXueBaoYiXueBan-49-6-878.nxml-表1-基因名称
Genes (7): ASB13 HSPBAP1 MARK4 OSBPL10 RNF126 SMCO4 TPRKB

Column: ZhongNanDaXueXueBaoYiXueBan-49-6-878.nxml-表1-基因名称_1
Genes (6): C4B CLDN2 CYBA DDA1 GATC SSU72
